Paper: PMC5342097
Gene lists read by software from the paper's tables and supplementary files (Rummagene). Names were converted to human gene symbols, whatever the organism studied; row order is not kept.

Column: oncotarget-07-71514-s008.xlsx-genes_proteins_txt-gene
Caption: and in only 20% of cases up-regulated genes encoded down-regulated proteins or vice versa (**Supplementary Table S7**)
Genes (1116): A2M AAK1 AARS1 AASS ABCA3 ABCA7 ABCA8 ABCC1 ABCE1 ABCF2 ABCF3 ABI3BP ACAA1 ACBD3 ACIN1 ACO2 ACOT1 ACOT11 ACOT2 ACSM1 ACTL6A ACTR1A ACTR3 ADAM9 ADAMTS19 ADD1 ADH1B ADSS2 AFDN AFF3 AFG2A AFG3L2 AFM AGER AGR2 AGR3 AGRN AHCY AHI1 AHNAK2 AHSP AK1 AKAP12 AKR1B15 AKR1C2 AKTIP ALAD ALDH18A1 ALDH1A1 ALDH1A2 ALDH2 ALDH3A2 ALDH3B1 ALDOA ALDOC ALOX5 ALPK2 ANG ANK2 ANKAR ANKRD18B ANKRD35 ANLN ANXA2 ANXA3 ANXA4 AOC3 AP1G2 AP1M1 APEX1 APOA1 APOC1 APPL1 AQP4 ARCN1 ARF1 ARFGAP1 ARHGAP1 ARHGAP21 ARHGAP28 ARHGAP29 ARHGEF16 ARID2 ARPC1A ARPC5L ARRB1 ASAH1 ASPM ATAD3B ATG2A ATIC ATL2 ATP2A2 ATP2B4 ATP5MF ATR ATXN2L BAG1 BAIAP2L1 BANF1 BASP1 BAZ1A BCL9 BCL9L BCLAF1 BCORL1 BCR BDH2 BGN BLTP2 BLVRB BMX BRCA2 BST1 BTN3A3 BZW1 BZW2 C1QC C1orf198 C3 C4BPA C6orf132 C7 C8B CA1 CA2 CA3 CA4 CA9 CAB39 CACNA1B CACNA1C CACNA2D2 CAD CALML3 CALR CALU CAMK2D CAND1 CANX CAPN2 CAPNS2 CAPRIN1 CAPZA2 CAPZB CARS1 CASZ1 CAT CAV1 CAV2 CAVIN1 CAVIN2 CBX3 CCDC47 CCN5 CCT2 CCT3 CCT6A CCT7 CCT8 CD151 CD302 CD34 CD36 CD38 CD55 CD5L CD93 CDH1 CDH13 CDH5 CDK2 CDK5 CEACAM5 CECR2 CELSR2 CEP152 CES1 CFI CFL1 CGNL1 CHADL CHD8 CISD1 CIT CKAP4 CKAP5 CKM CLASP2 CLEC14A CLEC3B CLIC2 CLIC3 CLIC4 CLIC5 CLPX CLSPN CLSTN1 CMAS CNN1 CNN3 CNRIP1 CNTLN CNTNAP2 COL11A1 COL18A1 COL1A2 COL3A1 COL4A1 COL6A2 COL6A3 COL6A6 COMP COPA COPB2 COPE COPG2 COPS3 COPS6 COPS7B COX6C CP CPA3 CPB2 CPNE1 CPNE5 CPPED1 CRIP1 CRIP2 CRP CRYAB CRYM CSE1L CSMD2 CSRP1 CST3 CSTB CTSH CTSK CTTN CYB5A CYB5R3 CYCS CYP27A1 CZIB DAAM2 DACT1 DARS1 DAZAP1 DCN DCTPP1 DDAH2 DDOST DDX17 DDX21 DDX3X DDX42 DDX46 DDX47 DDX5 DEFA1 DEPDC5 DES DGKA DGKH DHX36 DHX8 DHX9 DICER1 DLD DLGAP4 DNAH14 DNAH6 DNAH7 DNAI3 DNAJA3 DNAJC3 DNAJC9 DNM1 DNM1L DOCK11 DOCK2 DOCK5 DOCK9 DOP1A DPH2 DPP3 DPT DPYSL2 DSG2 DSG3 DUSP3 DYNC1LI1 DYNLL1 DYNLL2 DZIP1L ECE1 ECHDC1 ECHS1 ECM1 EEA1 EEF1G EFEMP1 EFEMP2 EFHB EFTUD2 EHBP1 EHD1 EHD2 EHD3 EIF2B4 EIF3B EIF3C EIF3I EIF3M EIF4A1 EIF4A3 EIF4B EIF4EBP1 EIF4G1 EIF5A EIF5B EIF6 ELMO3 ENO1 EPB41 EPB41L2 EPB41L5 EPB42 EPHA10 EPHX1 EPHX2 EPS15L1 ERC1 ERP44 ESAM ESD ETFA FABP4 FAM184A FAP FARP1 FARSA FASTKD4 FAT2 FAT3 FBL FBLN5 FBP1 FBXO43 FCGRT FCN3 FEN1 FERMT2 FGD5 FH FHL1 FHL2 FHOD3 FILIP1 FKBP11 FKBP4 FLAD1 FMNL2 FN3KRP FNDC3B FOLR1 FRMD3 FRY FSCN1 FTH1 FTO FUBP1 FXR1 G3BP1 G6PD GALNS GALNTL6 GANAB GAPDH GAS2L2 GBF1 GBP5 GCN1 GEMIN5 GFPT1 GGCT GGH GIMAP1 GIT1 GLG1 GLIPR2 GLRX3 GMDS GMFB GMPR GMPS GNAI1 GNAQ GNB2 GNPDA2 GNPNAT1 GOPC GORASP2 GPC1 GPD1 GPD2 GPI GPRC5A GRAMD1C GRIN3A GRIP1 GSK3B GSS GSTT1 GTF3C3 H1-0 H1-5 H3C15 HACL2 HAGH HAP1 HAT1 HBD HBG1 HBZ HCFC1 HDAC1 HDGF HDHD2 HDHD5 HEATR5A HEATR5B HEBP1 HECW2 HFM1 HLA-DPB1 HLA-DRB1 HLA-DRB3 HM13 HNMT HNRNPA0 HNRNPA1 HNRNPA3 HNRNPAB HNRNPC HNRNPD HNRNPH3 HNRNPM HNRNPR HNRNPUL2 HOOK3 HP1BP3 HRAS HRG HSP90AB1 HSP90B1 HSPA12B HSPA1L HSPA4 HSPA4L HSPA5 HSPA9 HSPB6 HSPD1 HSPH1 HTT HYOU1 ICAM2 IDE IDH1 IDH2 IFI16 IGBP1 IGF2BP2 IGF2BP3 IGFALS IGFBP2 IGFBP5 IGHMBP2 IL1RN IL4I1 ILF2 ILF3 ILK ILKAP INTS4 IPO5 IPO9 IQGAP2 IQSEC1 IRF6 ITGA2 ITGA2B ITGAM ITGB4 ITIH2 ITIH4 ITLN1 ITPR3 JAKMIP2 JCAD JPH1 JPT1 JUP KANK2 KANK3 KARS1 KCTD12 KHSRP KIF11 KIF14 KIF1C KIF21A KIF2C KIF3C KIFAP3 KIT KPNA1 KPNA2 KPNB1 KRAS KRT15 KRT17 KRT18 KRT19 KRT5 KRT6A KRT6B KRT8 LAD1 LAMA4 LAMB2 LANCL1 LDHA LDHB LGALS3BP LIG1 LIMCH1 LIMS2 LMAN1 LMNB1 LMNB2 LNPEP LOX LRPPRC LRRC45 LSM14A LSM4 LTA4H LTBP2 LTBP4 LTF LYPLA1 LZTS2 MAGEA9 MAGI1 MAGI3 MAN2A1 MAN2A2 MAOA MAOB MAP3K15 MAP3K20 MAPK3 MAPT MAST1 MATR3 MBNL2 MCM2 MCM3 MCM3AP MCM4 MCM5 MDH1 MDH2 MDK ME2 MEI1 MEMO1 METTL26 MFAP4 MGLL MICAL2 MICALL1 MLEC MMP1 MMP12 MMP14 MPDZ MRE11 MRPL1 MRPL11 MRPL12 MRPL21 MRPL37 MRPL41 MRPL44 MRPL52 MRPS22 MRPS7 MSN MTDH MTHFD1 MTHFD1L MTHFSD MTM1 MX2 MYADM MYBPC2 MYH10 MYH11 MYH14 MYL3 MYL6B MYLK MYO1B MYO1C MYO3A MYO5B MYO5C MYO7B MYOF MYSM1 NAGK NAPB NAPSA NAT10 NCAPD3 NCOA5 NDRG1 NDRG2 NDUFA10 NDUFAF3 NDUFS2 NDUFS5 NDUFS8 NEB NEBL NEK1 NF2 NFS1 NHERF1 NHERF2 NHS NHSL3 NID1 NIPBL NLRP7 NME1 NME2 NONO NOP2 NOTCH1 NPLOC4 NQO1 NSD3 NSUN2 NT5C NUCB1 NUCLEOLIN NUP107 NUP153 NUP155 NUP188 NUP205 NUP85 NUP88 NWD1 NXF2 OCIAD2 ODAD4 OGN OLFML1 OPA1 OVCH1 P4HA1 P4HB PABPC1 PABPN1 PAFAH1B1 PAFAH1B3 PAICS PAK1 PALM2AKAP2 PANK2 PAPSS2 PARD3 PARP1 PARP4 PARVA PCDHGB6 PCNA PCYOX1 PCYT1A PDIA4 PDIA6 PDK1 PDLIM2 PDLIM4 PDLIM7 PDXDC1 PDZRN3 PECAM1 PFDN6 PGAM1 PGK1 PGM1 PGM2L1 PGM5 PHB2 PHF14 PHF2 PHGDH PHYHD1 PI4KA PIK3CA PIK3CB PKD2 PKN3 PKP3 PLA2G2A PLA2G4A PLCD1 PLD3 PLK1 PLOD1 PLOD2 PMM2 PODN PODXL POF1B POLE POLR1C POLR2B POLR2I POSTN PPBP PPFIBP1 PPIB PPM1F PPM1G PPME1 PPP1CA PPP1R12B PPP1R14B PPP2R5D PPP4R4 PPT1 PQBP1 PRDX1 PRDX2 PRDX4 PRELP PREX2 PRF1 PRG4 PRKAR1A PRKCSH PRPF19 PRPF6 PRPS1 PRPS1L1 PRPS2 PRX PSAT1 PSMA1 PSMA3 PSMA4 PSMA6 PSMA7 PSMB1 PSMB2 PSMB4 PSMC1 PSMC3 PSMC4 PSMC5 PSMC6 PSMD13 PSMD14 PSMD4 PSMD7 PSME2 PSPC1 PTBP1 PTGDS PTGES3 PTGFRN PTPN14 PTPRB PTPRM PTPRZ1 PUF60 PURA PYCR1 PYCR2 QDPR QSER1 RAB1A RAB27B RAB3D RAB4A RABGAP1L RAD23B RAD51AP2 RADIL RALA RALY RAN RANGAP1 RAP1GDS1 RAPGEF6 RARS1 RASIP1 RAVER1 RBBP7 RBBP9 RBM10 RBM15 RBM39 RBM4 RBM42 RBM47 RBMX RBP4 RBPMS RCC1 RCC2 RCN1 RCN3 RDX RECK REEP5 RELN REV3L REXO2 RFC1 RFC2 RGS9 RHOT1 RHOT2 RLF RNASE1 RNF40 RP1 RPA1 RPAP3 RPE RPL11 RPL9 RPLP0 RPN2 RPS2 RPS3 RPS3A RPS5 RPS7 RRAS RRBP1 RRM2B RSL1D1 RSU1 RTN4R RUFY3 RUVBL1 RUVBL2 RXRB RYR2 S100A10 S100A11 S100A2 S100A4 SAA4 SACM1L SAR1A SASH1 SBDS SBF1 SCEL SCGB1A1 SCN1A SCYL1 SDK2 SEC24C SEC24D SEC31A SEC61A1 SELENBP1 SERBP1 SERPINA7 SERPINB13 SERPINB5 SERPINB6 SERPINE1 SERPINE2 SERPINF1 SERPINH1 SF3A1 SF3B2 SF3B3 SFN SFRP2 SFTPA2 SFTPB SFTPC SFTPD SFXN1 SGO2 SH2D4B SH3BGRL SH3BP1 SH3D19 SH3GL1 SHMT2 SHOC2 SKP1 SLC25A10 SLC25A13 SLC25A25 SLC25A5 SLC25A6 SLC27A2 SLC27A3 SLC34A2 SLC44A2 SLC7A5 SLFN11 SLIT2 SLIT3 SLPI SMARCB1 SMC2 SND1 SNRNP200 SNRPD1 SNRPF SNW1 SNX8 SOD2 SOD3 SON SORBS1 SORBS2 SORBS3 SP100 SPATS2L SPC25 SPCS2 SPINT1 SPON1 SPRR1B SPRR3 SPTAN1 SPTBN1 SPTBN5 SRM SRPRB SSB SSBP1 SSR4 SSRP1 STARD5 STAT1 STAT6 STAU1 STING1 STIP1 STK39 STMN1 STOM STOML2 STT3A SULT1A1 SUMO2 SUPT16H SUSD2 SYNCRIP TALDO1 TAOK3 TAP1 TATDN1 TBCE TBL1XR1 TBL2 TCEA1 TCP1 TDRD9 TERT TFG TGM2 THBD THOC6 THOP1 THRAP3 THYN1 TIA1 TIAL1 TIMCC TIMELESS TIMM44 TIMP1 TJP1 TJP2 TLN1 TM9SF4 TMCO1 TMEM43 TMEM87A TMOD1 TMOD2 TMPO TNC TNPO3 TNS1 TOGARAM2 TOMM40 TOMM70 TOP1 TOP2A TP53BP1 TPD52L2 TPI1 TPP2 TPPP TPPP3 TPSAB1 TPT1 TRAF5 TRAP1 TRIM28 TRIM29 TRMU TRPC6 TRPM2 TSFM TSPO TSPOAP1 TUBA1C TUBB TUBB1 TUBB3 TUBB8 TUFM TWF1 TXN TXNDC17 TXNDC5 TXNL1 TXNL4A TYMP U2AF2 UAP1 UBA1 UBA6 UBE2O UBE3C UBQLN4 UBR3 UBR4 UBR5 UFD1 UGDH UGT1A6 UMPS UNC13B UQCRC1 UQCRH USP10 USP31 USP39 USP5 USP9Y UTP14A UTRN VAMP2 VAMP3 VAPA VCAN VDAC1 VNN2 VPS13B VPS13D VPS35L VSIG4 VWA5A WBP2 WDR12 WDR33 WFDC2 WFS1 WNK1 XPNPEP1 XPO1 XPOT XRCC6 XRN2 XYLT2 YARS1 YLPM1 YWHAG ZEB1 ZEB2 ZFHX2 ZFHX4 ZFYVE26 ZHX3 ZMYM3 ZNF217 ZNF536 ZNF608 ZNF615 ZNFX1 ZW10 ZYX ZZEF1
